Paper: PMC11615294
Source: Rummagene, which extracts columns of genes from supplementary tables. Genes are given as human symbols even where the study used another organism, and not in the table's order.

Column: 41467_2024_54821_MOESM1_ESM.pdf-44-Ligand
Genes (8): ANXA1, LGALS9, GZMA, PSAP, CD99, APP, CCL5, GRN

Column: 41467_2024_54821_MOESM1_ESM.pdf-44-Receptor
Genes (14): CCR4, CCR1, ACKR2, GPR37L1, F2RL1, CD99, PILRA, F2RL3, CD74, CCR5, SORT1, FPR1, F2R, F2RL2
